Source: Rummagene, which extracts columns of genes from supplementary tables. Genes are given as human symbols even where the study used another organism, and not in the table's order.

Genes (7): SOX9, PAX1, HAPLN1, GHR, COL2A1, LUM, COL1A1
Column: BMRI2013-973716.nxml--Gene_name
Caption: MgCl2 was 3-4 mM for all reactions. PCR was performed with primers listed in **Table 1**  Primers and conditions for cartilage-related mesoderm marker RT-PCRAGGRELUMHAPLN1GHRTGFBRCOL1A1COL2A1IHH3SOX9PAX1

Paper: PMC3786538
